Paper: PMC7468443 (part 3 of 6)
Gene lists read by software from the paper's tables and supplementary files (Rummagene). Names were converted to human gene symbols, whatever the organism studied; row order is not kept.

Column: Data_Sheet_8.xlsx-27AC_POL2H_vs_C2H-Unnamed_10
Caption: and stimulated AM, 1,097 between treatments type and 2,249 between timepoints (Table 3 and **Supplementary File S8**)  Click here for additional data file
Genes (1840): A3GALT2 GNA15 ATAD1 SLC25A28 ZNF710 HLA-DRA CHMP4B SORT1 SLX4IP RGS22 CD274 CNBP GALNTL5 ATP23 SDCBP2 ANKRD11 SLC7A7 PSMA6 GOT1 SESN2 ATP13A3 NWD2 STOML1 GATB RMP64 NXT1 CAST PRRC1 PLCL2 PPP1R1C SIGLEC1 JADE1 PMFBP1 TDRD7 ZSWIM6 MAP3K9 TMEM222 ARHGEF6 FGD4 GTF2H1 TMEM131 SMARCA2 TMEM52B ACTN4 LCORL FAM135A ST3GAL4 RALA CYTH1 KMO ZNF41 NFKBIZ ELF2 DRC9 SMC1A TMEM243 KLRF1 KIFC3 MFHAS1 PLEKHM1 PTPRJ SRP19 CLDN15 RACGAP1 AHCY CMIP CD247 PSMF1 CHST4 TNFAIP8 GPR137B DNAH2 ASCC2 ANXA4 EHF TANC2 CKAP4 GNG11 ACBD6 CBLB MRRF KCNQ4 GAB2 TBC1D20 EZR CLEC3A BMP1 ZCWPW1 VPS37B ADD3 RAB9A CTSL ZNF280B DAB2 MINK1 WDR76 ARHGAP15 PPM1H CHCHD4 ITGB1 PPP6R3 MYO1E DCLK2 CNP ZDHHC5 GPCPD1 HSH2D UNK RAB4A HIVEP1 ANXA2 HIF1A ITGAM PHF20 SLC11A2 GNAQ CNDP2 MYO5C RAB23 RNF13 FOXJ2 SEMA4D B4GALT6 LRIG2 ITPRID2 SH2B2 BMAL2 PECAM1 CMSS1 SAMD4A HTR2B CCNY SGK1 TUBA3D ALCAM CITED2 ECI2 MED13L CD244 CAP1 LRRN3 ARHGAP10 VPS51 SPRED1 PIK3C2A FRS2 MACF1 IQGAP1 TMEM131L MOB3B CLHC1 GPBAR1 CKAP2L RB1 BACH1 RBM47 RAB7A CDS1 TAL1 SNX32 DPH3 IZUMO1R LAPTM5 RCBTB2 PDE3B MTMR4 CABYR PDGFC CXCL10 SEPTIN11 BATF2 PEX11A SSPN ZNF385A XPR1 CHKA MARCKSL1 ATG4A TRABD GNA14 AGFG1 ICAM3 FBXO3 KDM8 FAM199X BST2 COA6 PTPN12 SLAMF7 PTPN23 PIM3 NFATC2IP LTA4H KLF13 SUSD1 DOCK8 TTLL4 OLIG3 MKNK1 ATP2A3 HES4 IL12A FOXRED1 TMEM114 CCDC191 C1RL SDC2 GMEB1 C5orf24 PDLIM7 TMEM123 AUH MKNK2 CYSLTR2 MRGPRG ENPP4 FTSJ3 LIN9 SAP30L ASRGL1 HDHD5 RAB8B UBE2L6 E2F8 OPA3 ICA1 DUSP4 ATF5 RAD51B DAPK1 FURIN ENTPD5 HERC1 TESK2 PCBD1 IL12RB1 SF3B5 TRIM21 MRNIP LAT2 HDGFL3 A4GNT LMAN2L USP25 ANPEP IL4R CRADD SHISA5 VCAN CCDC170 KPNB1 CLP1 PTPN11 CHD7 INCENP SPMIP3 ID2 ANKRD33B STARD8 EDN1 ECM1 ZNF516 CRYBG1 SULF1 CTCFL CD47 ATG5 FRMD4A PRKCQ MAPK14 DNAJC25 DNM2 PLAAT3 MEF2A UBXN2B CMPK2 THRB P2RY12 ITPR2 DERL1 CRKL TIAM1 CCRL2 ZNF572 WNT7B OMG FBXO39 PLA1A SLC60A2 ACTR8 KLHDC2 PTK2B CORO1C CPQ KDM7A SCIN PDK3 MSN BLVRA KANSL2 IL7R DLG4 SHOC1 CRISPLD2 PDE4B LYSMD2 RGS5 KPNA3 ATL3 PRXL2A IFIH1 NEUROD1 NOL4L MRPS33 CD163 NOD2 TMEM135 SLC30A1 PRKAR2A RAB30 IP6K1 GALNT5 BRAF CTBP2 NRDC SDHB ABCG1 MCMBP PIK3R1 CEP44 HNMT DEDD PDPK1 C3orf38 PRDM1 PARP3 LTA CRLS1 ARRDC3 TMEM154 MYCBP2 CUX1 NFKB1 CHGA XKR8 TAFA2 RAB35 OR2K2 DCP1B POC1B RAC1 TLR7 LRBA PRSS36 CYTH4 DR1 TCIM DPP4 EXOC2 TNFSF13B CSF3 PRIMPOL PLCL1 WHRN NOL11 IRF8 XCR1 ABCA1 RASA1 AUTS2 GPR171 GTF2I EXTL3 CD99 ARHGEF4 MPP3 PSMD12 PPP1R16B PPP3CA CDC14A OSBPL8 MYPN WDFY3 MGAT4A SIGIRR ADRB2 BATF3 IWS1 MSGN1 GUCD1 APOA1 TNFSF10 ZNF644 TARBP1 TRIM26 VNN2 C2CD3 SIK3 SLC25A25 ZNF598 ARHGAP17 REEP2 ARHGAP25 NFIL3 MTURN MRPS10 DPH6 COMMD10 GBP2 MCL1 RBL1 TYW3 RMI2 AOC1 PGM2L1 A4GALT DOK6 KLF9 ZNF596 PLEKHA2 SEPTIN9 KARS1 SLC39A10 DIP2B PIK3CD GYS2 C9orf72 ATP5PO NR3C1 BHLHE23 JAK2 PHTF2 NYX DNASE1L1 ENTPD7 TMEM156 C5AR1 SMCHD1 SAMTOR CYP8B1 CXCL2 TRIB2 GPBP1 CREB5 MASTL CTNND1 TCF20 NSRP1 SMAGP UBC UBE2D1 RNF144B CENPU SYDE2 CARMIL1 QTMAN ZNF768 HAPSTR1 ATAD5 ATOSA LYST FN1 BBS2 HOOK1 PPARG SLC36A4 ZNF287 ZFP1 TNFRSF11A GRB2 CIDEC RBM38 MRTFA FAM114A1 GADD45B COLEC12 ADGRL2 ACTR2 CEP68 AXL GPR35 TREM1 BZW1 DEUP1 APPL2 ATP2A2 CARD6 SPPL3 RNF135 WFS1 OTULINL CAMKK1 WTIP FNDC3B POMP NMT2 GSN RNLS ADO EPC2 SRSF5 SLC45A4 SGK3 IRS1 MPZL1 SNX25 MBOAT1 CAMK2D LRRFIP2 MCRIP2 ABTB2 ASS1 PTOV1 FTL ANKRD33 ZFP2 ACBD3 PREX1 TMEM64 CYRIA TMEM134 PARP12 FBXL14 FOSL2 GGH STX11 YPEL2 PRDM4 MAP2K6 SLC39A8 FAM53C IL27 NCOA7 MITF LCP2 CYRIB CPSF6 CTSC INTS13 RNF169 ALPK3 LYN LTBR SEPTIN7 CXCL8 SNX30 PGRMC2 TSEN2 SHLD1 RERE MID1IP1 MOCOS MAMDC4 GPR31 IER2 CFAP161 MORC3 NFKBIE DTX3L MLKL KCNE4 RASSF3 SRBD1 TPPP3 CUBN USP9X RBM12B TNIP1 NOA1 SLC4A9 NIN USP6NL SLC26A8 MYOC RELCH DCPS CTNNBL1 RGS18 ACO1 FBP2 IFNLR1 KCTD13 GATAD2A RIN2 KCNJ8 U2SURP H1-0 ERRFI1 CD2 LFNG HRH1 POLR1F IL31RA HMGCR RFLNA ZC3HAV1L UBTD1 NR3C2 TMEM229B DYRK1A ARL2BP PRR16 AGR2 COLQ PPAT UBE2D4 CIITA DUSP16 SCD CCNB2 ATP13A2 ANKRD34A HIPK1 RGS4 VPS13C ETV3L WASHC4 MUTYH DENND4C GRK3 SLC43A2 SNX16 TLK2 MOB3C FBXO47 ARID1A NCK2 CCL5 CDC42SE2 FARS2 IDH2 HERC5 BCLAF1 ANKFY1 TCF7L2 RAB31 TMEM59 PARD3 HMGB2 ZBP1 CHMP5 SPMIP7 SUSD3 DAXX CBX4 AGBL2 ING2 ETV3 PAK2 BMAL1 XBP1 AFF1 TAB3 ADORA3 TBC1D5 SOCS1 EXOC6B C21orf91 DPYSL2 MANBA DTX3 TSFM HHEX APOBEC3B C19orf67 RUNX2 ABCC1 FASLG BAK1 HNRNPH3 ARL4C CCL3L1 REEP5 TIMP2 SPEN MGST1 TG MFF CSNK1G2 FLT1 UVRAG TNPO3 USP24 MAP3K5 PANX1 TMEM209 ZNF697 NFIC NEK11 ARID4B RIPK2 MACIR ANKRD22 LMOD3 KMT2E SLX9 PSMD10 SFMBT2 USP8 IKZF2 TMEM43 CREB3L2 SDR42E1 TLE3 STK40 CIP2A ATF7IP IPCEF1 FAM177A1 OLR1 LMO4 LPP GMPR DYNLT3 SLC6A9 QDPR ZFAT FGL2 RNASEL NUDT13 AOAH ZNF658 BACH2 EGFL7 MEF2C PSTPIP1 BCL6 RND3 SRSF10 PPARD CSRNP1 MAP4K4 CD40 IRF2 CPNE4 STAG2 SOX15 PRKAA1 TUT4 CBL PFKFB3 KIAA0232 IL15 TESC HS1BP3 SLC8A1 IER5L SCAMP1 MTO1 KLF3 DPP3 ATG7 NPL CHCHD5 ATP6V0A4 KATNIP FKBP5 TARS2 RAD52 MAP3K7 LRRK2 PARVB RASAL2 PTPRB HAL NOAZFP GPRIN3 GPR65 DEF6 TM6SF1 DLG3 GAREM2 MANEA CHST13 EPS8 CTSZ POGLUT3 DCBLD1 SLC25A33 ACKR4 IRF1 JADE2 SERPING1 RBM41 PRKAR1A ATP6V0A1 ZMIZ1 C2CD5 COQ4 HAVCR2 S100A2 PLEKHN1 CREBL2 MCFD2 ZZEF1 TRAF1 PRKACB PAG1 DUSP22 PAN2 WASHC5 SPIN1 STAM SP110 GNG2 RUVBL1 SLC45A1 SULT1C4 ARFGEF2 GSDMC RICTOR MEGF8 TET2 TIPARP EIF1AX GAB3 ZNF804A NLRC5 SYP NUP210L ASXL1 SKOR1 GIN1 NEBL SAMM50 NFATC1 RHOA SLC6A15 TBPL1 LDHD CHRM3 NRDE2 TRIM24 SRP14 PTK7 REV1 TRIM25 IFI44 GPR173 G3BP1 IFIT2 SLFN11 FAM111B CSDC2 UBR2 THOP1 GARRE1 COX6C WDR18 PPP2CA ZBED1 SUPT4H1 B9D2 USP15 OSR1 NR1H3 FIGNL1 SLC35A3 SAMD9 PERP SUCLA2 AHCYL2 INTS6L NHSL1 SFMBT1 GCC2 HIP1 PPCDC ERI1 EMILIN2 NFAM1 PNPT1 C9orf85 CCDC80 JARID2 PRPF40A FABP5 CHADL RAPGEF1 GNS ZBTB7A LRIG3 SDC3 RHBDD1 NCOA1 TCEANC2 CMTR1 PCF11 ZNF277 ZGLP1 USP22 DDX3X LLGL1 TGFA CACNB4 H2AZ2 BZW2 AHCTF1 CHRNB4 PRKD3 EPAS1 PLEKHM3 STAT1 SLC41A2 ZCCHC7 DNAH5 B3GNT5 MAP3K2 SNRNP35 BRWD1 NYAP2 LYRM7 CASP1 MAFK TMOD3 PLAC8 FCHO1 ACR SLC25A17 ELMO2 SLC16A6 TNFAIP6 TRPS1 NUP37 MACO1 RIN3 SACK1F TMEM182 VAPB FOXN2 NUBP1 TOB1 CASP10 HSD11B2 EXT1 DCSTAMP RHOT1 COL4A2 MXD1 ARL14EPL EEPD1 DUSP5 SH3BP5 MVP PCBP1 KIF26A ITGB6 ARHGEF10L CUL2 ID3 HSPG2 KPNA6 TAB2 DDI2 DCP2 CEPT1 CNR2 DYRK1B FOXO3 PNPLA8 PTP4A2 SMC3 IL10RB TBC1D10A MYOF TM4SF20 GK5 SMNDC1 RNF217 MAP2K2 ST3GAL6 BCL2L14 MIER1 MCOLN2 ITGB8 FJX1 AFG2B YWHAQ HEATR5A MAP3K8 ZC3HAV1 SH3BP2 TRIM38 ST18 TGFBR2 STN1 ATAD2B STAT3 BSPRY STARD3 TKT WASHC1 SAMHD1 ANKS1A RARA TAPT1 UBALD2 TXLNB AGPS CCDC3 C12orf57 COG6 SH3KBP1 HBP1 SMARCA5 DOCK10 RUNX1 PPBP SNTB1 IL6R ARPC5 EMC8 CLCA1 FYB1 FMNL3 PRCP ZNF300 TES BTN2A2 AMOT CCT8L2 CORO1A DICER1 XPA PSMB9 LRP1 RUBCN SETX ZC3H12C NUP62 CCL11 KAT6A OSBPL11 CD80 NSUN7 SLC30A7 LRRC23 LRRC19 NCF1 SPIDR ARL6IP1 THEMIS2 ITGAL ARL5B RNF152 ARSA HLCS PLA2G4A ZBTB38 FABP4 SLC6A13 CLEC7A GLIS3 PARP14 SNAP23 PIK3AP1 ANXA5 SH3GLB1 MTRF1 UPP1 GATA3 SLAMF8 PAK1 KDM5C RNF19A ALDH2 PRP4K XPO7 IRF7 PUM2 EDEM1 CD38 SLC2A12 AMIGO3 INHBA FOXN3 ABL2 MTMR2 BMPR2 STK10 KAT6B POMT2 STK17B TK2 SDE2 CAPZB KCNRG SCN8A FBP1 COQ2 SNX24 CYP4F3 MYO7B RBM19 CCDC88A SC5D TRIP12 TFEC ARAP2 UBE2G1 MPPE1 FOXJ3 MAPKAPK2 CFLAR ATP2B4 PPP2R1B PML ANKRD44 LRRC8C MMS22L EPB41L3 F3 SLC16A7 ZNF713 FCN2 PISD LRRC74A VAT1 PNRC1 STOM FOSB DHX34 ZFP90 TNF CAB39 CLVS1 TSPAN3 SDSL ANXA1 DAAM1 ADAR OPTN SULF2 SLC44A2 MAPT MEAK7 PALMD SH3TC2 IL27RA TFRC HDAC1 DNAAF2 ITSN1 CUL3 INTS8 MSL3 MAF XYLT1 TBC1D30 SAMD5 TIPRL NCOA2 MTHFD1 PSMB2 ZFP36L2 MYLK USP18 FTO FBXL20 MSL1 SLC35D4 TRIM56 LRRK1 CHMP7 SERPINE3 LMNA KCNJ1 ADPRH LAMP2 F11R SMAP2 CH25H IKZF1 TST PIK3CA TMEM26 IFI44L GFOD2 ZNF18 DEGS1 HDAC6 ATP2B1 PARM1 PLEKHO1 POP1 PDCD1LG2 IL1RAP NIBAN1 BHLHE41 ZBTB32 USP12 DDX60 DTHD1 CCBE1 PACSIN2 ANKRD52 OAS2 SMYD2 KDM2B SEC24A LY6E LYL1 IPO9 BLM PLXND1 INPP4A RELL1 C2 NDUFA13 ANO6 PPP1R35 DNAJB7 TDG HSD17B4 KMT2C PVRIG IFIT1 CDK6 ORAI2 RILPL2 SIDT2 LIPA VPS13B CIMIP6 SBNO2 DCAF12 ZCCHC24 PRR5L TNIK RFTN2 NT5C2 TRIM33 PTGIR DIPK1A COQ8A SIPA1L1 ELOVL7 RNASEH2A MICAL2 STRIP1 NREP CREB3L1 MSS51 PLAU MGAT3 CENPN ARMC9 SOS1 FFAR2 ATP1B1 LMO2 PDSS1 VASH1 LETM1 PLCG1 KMT5A PHIP ATP8B4 YWHAZ SLC29A3 MTG2 DENND1C RASGEF1B SLMAP PSMB8 THADA BTAF1 NMI MARK3 IRF5 LRRC8D ACSL1 FGF21 APP CHD1 CDK2AP1 CCL4 ASIP AFDN FNDC1 TRANK1 TSTD1 RIGI KHNYN SLC25A40 WDFY2 PGM2 SLA GLUL ARHGEF11 SMAD9 PRKRIP1 COPZ1 PJA2 ASB13 IBTK EML2 AHR BICD2 TAMALIN TMEM242 KLF6 EPG5 CHPT1 WDFY1 PELP1 DLGAP4 TBC1D1 DCUN1D3 PHACTR2 NEURL3 ACOD1 PIK3R6 PPTC7 EVL TXNRD1 CSTB GOLM1 DNAH8 ZNF236 LRCH4 NINJ1 BMF PGS1 RANBP9 STAT5B MRPL19 ADCY7 ITIH5 TRPV2 TMEM168 SYNJ1 KYNU CALHM5 MNDA PAPLN CNIH3 DNAAF11 LRFN1 MRTFB KCMF1 STAC2 HECA DARS1 CARD19 SLC5A10 TENT5A HJV SMAD7 ZNF655 ARID5B SERTAD1 PRKAB1 ZBTB33 AREG MC4R PI4K2B NCK1 SUSD6 CEBPA ISG20 TXNIP SBF2 CDHR4 TUBAL3 RREB1 STXBP1 WDR26 TPRG1 BNIP5 ATP6V1C1 KLHDC10 EPHX3 CFAP418 IGSF11 N4BP2 ACOT9 PLD1 SOX4 ACVR1 MX1 SOS2 RPS19BP1 NF1 RNGTT PMAIP1 PSAP CCNL1 NUMA1 ELF1 MYO5A ADAP2 CLIP1 SLC38A2 RAP1GAP2 WDR89 RCL1 SHLD2 SRPK2 SSTR3 MYBPC2 IGF2BP3 LGALSL MINDY2 LCOR VANGL2 RPS26 SRSF11 TPPP ZFAND3 TIRAP DLEC1 UCHL5 PPT1 SGMS2 GPATCH4 ZDHHC7 ADH5 SLCO1A2 PAM CCDC91 LAMTOR3 DHX58 NCOR2 RHPN2 CFAP52 TRIM14 SGPP1 DEPDC1B POU2AF1 PTPRE RAP2B C2CD2L DNM1L TSPAN13 LITAF HAO1 SLC9A8 NAP1L5 PEX11G KLHL29 ELMO1 ABR SHH RGR TRIM22 SLC27A1 TBX21 EGLN3 ZBTB7B MTERF2 ZNRF1 RAPGEF5 TUT7 PELI1 PARP11 DBNL NBDY GNB1 BAZ2B MRAS PTPN5 PNPLA6 CADPS2 VPS8 LPIN2 LGMN MTSS1 GPR85 OSBPL5 TNIP3 SMG7 FNBP1 NEK7 CCDC6 TAOK3 SLC48A1 ABCC5 LAP3 MBP WARS1 USP14 ELL SIAH2 ATP10A GARIN4 MAX CHSY1 DNAJC1 GPR180 ITGA5 CSNK1D CA4 FOXS1 MOSPD2 DORIP1 BPTF AFTPH REPS1 NCAPG DZIP1L MFSD12 RSPH3 MAPK13 INSYN2B DAPP1 RRP7A CMTM6 SEMA6A CD86 NCOA3 RCSD1 SPTLC2 CEMIP HGF ACKR2 TCF7L1 ENTPD1 CLIC4 NAA35 PMP2 SNAI1 MBNL1 NLRP3 IVNS1ABP CFAP74 DLST CERK NPY2R ZFP57 SEMA7A AGRN NTN4 MED25 HERC6 DMXL2 RNF114 SLC66A2 ARL11 SVIL IDO2 DHX9 TSPAN14 ARID5A IL6 TRIM71 RGS9 SRGAP1 RXFP2 FYN TAX1BP1 SLC18A1 CREBBP C3orf18 IFI6 MARCKS PHEX AP3S2 INSIG1 BIN1 RNF19B TTC7A DENND3 CPNE3 LCP1 RAPGEF2 NEK2 HSPB9 HNRNPC TCF12 PYGL DUSP10 CHST11 SIAH1 RASL10B FGGY FCHSD2 FNIP2 EP300 ABCC3 SLC8B1 CD200R1 KIF27 KCNMB1 MARCHF10 SACS ITGA2B CALM1 GCNT3 FCGR1A EDEM3 EPS8L3 TBC1D2 KLHL2 DOCK11 MBD2 SPATS2L ARHGAP5 CD69 FLI1 SLC17A5 RHEBL1 CSNK1G3 IFRD1 WDR11 CUL4A CD180 ERG28 C1S SETDB2 UBASH3B ZFAND4 NBN CTDSPL2 KRR1 PTGER2 DOK1 PPP4R1 MED15 IL2 IRF2BP2 TOR1B JCAD HECTD4 MAPKAP1 ENPP2 MLX RGS1 TSPAN2 PBX3 BCL2A1 SLC75A1 RNF38 XXYLT1 SLC12A6 TEX2 NRP2 TICAM1 ZNF618 EFNA5 TMEM47 ARHGAP35 PKDCC PLEKHA4 BCL9 DRAM1 PEX3 DNAJC13 DNAJB12 ABHD17A ALAS1 STRBP KIAA0513 CAPZA2 BAG2 LOXL3 RPS6KA1 CEP152 TBC1D9 MED9 PLEKHG3 PEAK1 LGALS3BP TNFSF18 CCNG2 HEATR5B CYP4F22 STK38L EPSTI1 MAMDC2 ATF6 P2RY14 ITIH6 ATF3 ITPR1 SECISBP2 PSTPIP2 ACER2 MYO1G ARHGAP26 NSD3 RHOH PKD2 GNA13 TRIM27 NUPR1 RASA2 DGKH GNG7 SEMA4A IL4I1 PPA1 MERTK SSR3 NOPCHAP1 CDKN1A CHST2 SLC7A9 TENT4B PTMA CAPG WWC3 ETNK1 MCOLN1 SOCS7 THBS1 PIK3R4 PHC3 CDK14 ADAM19 MRPL24 PICALM HIVEP2 PDK1 ADGRL1 SNX10 ZNF281 METTL9 HMMR OPA1 MX2 VCPKMT HACD4 LTB4R EGFR TPP2 ETV7 NOTCH1 KCNAB1 KDM4C NUP98 PTPRC OSBPL2 RHOD ANKRD46 MPDZ NDUFV2 RUBCNL SH3BGRL2 PLCD1 SLC25A12 NRIP1 SLC22A12 ETFRF1 UBXN8 IGF2BP2 CD79A NHLRC2 BMP2K ADIPOR2 APTX TRAF3 YME1L1 TNFSF8 LY86 BIN3 MGST3 AP1S3 UNC93B1 HK2 COMMD6 PLXNC1 ROGDI PLXDC2 S100G AZI2 NUDT9 FOS VSIG4 TEC ASAP2 TECR PPP2R5E TMEM53 RHOBTB1 SORL1 RAB10 PABPC1 CCR2 PTGR1 UST ARHGAP23 GAK CRTC3 AMMECR1 C2orf42 HRH4 SLC37A3 GM2A CNOT8 CNIH4 SLC71A2 LRCH1 MBNL3 IL2RA TMA16 STK4 RAB12 ACOT11 ELL2 HCLS1 FUNDC1 MTMR6 SH2B3 SYNE2 CYLD OLFM1 TBL1XR1 TNFAIP3 FEM1C ACTL6A TFDP2 ASPRV1 RGL1 FAM81B SERTAD2 PNP CUL1 LGALS8 RRP1 AKAP7 OXR1 GHR PHF23 VPS54 CSNK1G1 ARHGAP31 ADAM9 C11orf87 NSUN3 NAPEPLD QKI NUAK2 FGD2 JAK1 AMBN POLK MEX3C PCM1 SLC30A6

Column: Data_Sheet_8.xlsx-27AC_POL2H_vs_LPS2H-Unnamed_10
Caption: and stimulated AM, 1,097 between treatments type and 2,249 between timepoints (Table 3 and **Supplementary File S8**)  Click here for additional data file
Genes (605): DYRK1B CXCL8 ARSA FKBP5 NCK2 CCL2 FYN TMOD3 IL27RA ZDHHC18 HECA DENND4C DNAJC1 SYT6 CENPU PDSS1 KIAA0232 SCD JADE2 HSD11B2 ZFP36L2 INSIG1 JARID2 VPS54 KCNJ8 ELF1 FNDC3B MIER1 CCDC3 CDK2AP1 SPMIP7 NOPCHAP1 RAP1GAP2 LPIN2 LRRK1 SLC6A9 CUL2 SLC35A3 RIN2 NAPA RNF152 SLAMF8 ARRDC3 QKI DNAH5 GMPR EBI3 AFTPH CRADD PNPT1 ZFP1 AUTS2 NEBL WDR26 MMS22L PECAM1 UCHL5 ETNK1 CHRNB4 RGCC GNA13 MYCBP2 DHX58 SIGIRR TENT5A PARP14 MAPT MGST1 SOS2 LRRK2 CLVS1 TK2 ELF2 FCGR1A CAPZA2 AFF1 PLD1 FOXN2 RUNX1 EZR PERP DLGAP4 DPY19L1 PIAS1 ZNF41 FARS2 ZNF618 GBA1 NAPEPLD IP6K1 GNG7 CDC14A PIK3R6 ACBD6 RNF169 ADCY7 VCPKMT MEGF9 NCOA3 CYTH1 IPO9 ZC3HAV1L TAL1 SCAMP1 MED13L DAXX NUP210L ARHGAP5 PIK3CD SRSF5 SRSF11 ZFAND4 SLC35D4 SMARCA2 GLUL NFKBIA MOSPD2 CHRM3 C21orf91 RAB10 TET2 CD2 SDHB TUT4 SPATS2L SLCO1A2 UBC SMAP2 GALNT5 BLVRA HES4 RGS5 HSPG2 ATAD5 CHKA VAT1 IFIT1 FEM1C MSGN1 TNIK VPS13C BAZ2B COQ8A CYLD ABCG1 ADK SLC37A3 ITSN1 PDPK1 EIF1AX IRAK2 VAPB PARP11 XKR8 COLQ BAG2 ASPRV1 PLXDC2 AMBN CH25H FBXL20 ZFP90 SETX PNPLA6 COMMD6 PTK7 DICER1 ABL2 GOT1 TNFRSF11A EYA3 SQSTM1 PTP4A2 TLK2 ZNF658 CD72 XPO7 PSMD12 DEF6 NEDD9 ENDOU KLHL29 MXD1 MTMR2 GNG2 RTN2 NRIP1 PLAC8 RGS4 SLA IGF2BP3 USP24 SERPING1 GPR173 C11orf87 TSTD1 PSMA6 RIGI XPR1 MDFIC ZMIZ1 PIK3C2A ARL11 PRKAA1 CTDSPL2 RASA1 RNGTT TXNRD1 OAS2 ARHGEF10L CD180 SLC60A2 AP1S3 PCBP1 HMGCR PPP3CA CLEC3B ITPRIPL2 MCL1 SEMA4A NBDY THRB BACH1 SNAP23 DCBLD1 NYAP2 ATL3 ATAD2B TNIP3 OXR1 DTHD1 TANC2 ATG7 LYL1 MAX DYRK1A ALCAM MYOC ATP6V0A4 SLC48A1 PPP3CC CDS1 STAG2 ASCC2 MAPKAP1 EXOC6 LIPA HLCS PUM2 PTPRJ ISG20 DOK1 PHEX TCTN1 PLEC WDR18 PIK3R1 MEX3C E2F8 TLK1 ITGA5 HIPK2 ELMO1 IWS1 HMMR CFAP74 EPAS1 SVIL MTURN DMTF1 CREBBP PPARG IFI44L GLIS3 SAMD4A FEM1A UBXN8 INTS6L CHD1 TRIM24 RNF135 FAM177A1 LAMTOR3 STAT3 DEGS1 PBX3 ATF5 STOML1 EPC2 THEMIS2 HTR2B PSMD10 TAX1BP1 CYP8B1 NEURL3 FBXO39 BPGM POLR1F CCNY IL15 STAT1 COG6 RELCH IFITM3 CLIP1 SLC30A7 AHCTF1 TMEM114 CMIP SLC6A13 IPCEF1 EML2 RAB2A KAT6A UST KDM8 S100A2 TMEM229B TMEM135 ATP23 SRBD1 RCBTB2 MED9 PMAIP1 ATP1B1 RGS22 NCOR2 IL6R GK5 BMAL2 STK17B FTSJ3 PLA1A MTG2 ARHGAP23 TMC1 PELI1 MTHFD1 PLAU HNRNPC POP1 BAK1 PREX1 HACD4 PVRIG IRF5 C2CD5 SIPA1L1 L3MBTL3 LCOR PGS1 PRR16 KMT2E ATP13A3 DUSP16 ITIH5 HAVCR2 ITGB6 FAM135A PIM3 AGFG1 ZSWIM6 USP44 UBTD1 MRPL24 WASHC4 MAP3K9 SEPTIN7 RHPN2 IKZF2 KLF2 SERPINE3 ETFRF1 GMEB1 ADORA2A NCK1 TARBP1 WDFY2 GPR31 ZDHHC5 ATG5 PAPLN DNM1L RBL1 IQGAP1 STK38L LRRFIP2 CAPZB SPIN1 NUDT9 TEC ATF7IP KYNU LRRC8D MANEA SFMBT1 DNAJC25 SLX9 CTNNBL1 CABYR TCF7L2 LMO4 CALM1 PHYHIP PGM2L1 PRCP ZNF280B ANKS1A ARHGAP26 LRRC8C DCAF12 SHLD2 EPG5 DOCK10 WDR11 NEUROD1 FOS SLC12A6 FGF21 HERC1 ATP2A2 AGBL2 CD99 KLRF1 GATAD2A ACTN4 RPS26 GNAQ PANX1 ADGRG3 SRP14 ENPP4 PRDM4 PTK2B KLHDC2 RALA SLC25A40 SIK3 ENTPD1 LTF EGLN3 LGALSL SEC24A MYO5A ITIH6 MRPS33 CA4 NRDC WDFY3 DAAM1 TSPAN13 TMEM212 TDRD7 RUBCN SLC25A12 TXNIP NSRP1 NCOA2 HRH4 DEDD PML TOB1 SOS1 SPPL3 SC5D TXLNB IBTK BZW2 MACIR SH3BGRL2 SMCHD1 ARID1A TTLL4 DPH6 FABP5 KCNQ4 PLEKHA4 MAPK14 KCNJ1 IL4I1 RNASEH2A TAOK3 IGF2BP2 PARVB EFNA5 C2orf42 CCNL1 TNFAIP3 SLC25A25 DDX3X IFI44 FYB1 NFKBIE APTX TDG RICTOR CIITA LRP1 DUSP4 ATOSA WARS1 SPTLC2 OSR1 PDGFC WDR89 SBF2 RNF19B SULF1 PSTPIP2 TMEM243 SMC1A USP18 CPQ ADIPOR2 MYPN IFI6 OSBPL8 NEK7 TIPARP CD47 REV1 OR2K2 SLX4IP SIAH2 COQ4 SH2B2 SLC2A12 ADGRL2 STAM SIGLEC1 NR3C1 PEAK1 IER5L NONO MORC3 PPAT PTPN12 ACSS3 CACNB4 SLC30A1 IFIT2 RGS1 CCL11 IL31RA JAK2 LITAF AGPS PRIMPOL NUPR1 TBC1D5 HS1BP3 IMPDH1 TM4SF20 ACER2 MACO1 SRGAP1 ASXL1 ZNF655 HERPUD1 MARCKS TMEM59 B3GNT5 KLHL2 P2RY14 KMT2C LRFN1 FLI1 FOXRED1 SLC27A1 DDX60 AGPAT3 TNFSF10 CCNB2 LAT2 TMEM154 GCA CAMK2D SSR3 STRBP NMT1 HOOK1 GYS2 MAP3K7 HERC6 EPCAM ARID5B ANXA4 NUP98 ADRB2 RGL1 ABCC5 PPA1 SAMTOR MAP3K5 NT5C2 EMC8 GNA14 ATP2B4 PRTFDC1 GAB3 ATP10A ACTL6A SHH CREB3L2 PRKAR2A

Column: Data_Sheet_8.xlsx-27AC_LPS6H_vs_C6H-Unnamed_10
Caption: and stimulated AM, 1,097 between treatments type and 2,249 between timepoints (Table 3 and **Supplementary File S8**)  Click here for additional data file
Genes (430): PLEKHM3 SLFN14 IL1A TNIP1 SUCNR1 DOK6 UPP1 PPP3CC HGFAC IGSF11 PLAAT3 ZNF777 HDAC1 RB1CC1 ADAR REV3L SORD ZFP2 CPQ RGL1 MYCBP2 ACO1 EGLN3 TRAF3 HIF1A SPIDR KDM2A RASSF3 MCOLN2 CPSF6 NCOA7 ALPK3 SMAD6 AKT2 FOXN3 COL15A1 FAM91A1 SRPK1 ARID5B BTBD9 CCDC91 DDX60 SRSF5 MGST1 CSF2RB JAK1 TNFSF9 CAPZB DNAAF11 TIMM8B HNMT DOT1L KATNIP CCL4 DENND1A MDFIC SLC22A12 COL14A1 NF1 FSTL1 HERC6 PPBP NRP2 CD47 SDCBP RPN1 HES4 PSMF1 IDO2 RUNDC1 TNFAIP3 ZHX1 FIP1L1 TKT VKORC1L1 LRRC25 CMPK2 ZNFX1 NFKBIA HECA ELMO1 ZNF37A TRIM14 IL27 TMCC1 TNRC6B XIRP2 KIF5C USP20 SOX4 PHACTR2 PARP14 TLE3 FOSL1 CDC25A MAP7 FOS MRTFB TMEM212 HCLS1 ANK1 OR5B21 TRPM2 SLC8A1 ATP6V1A MORC3 MARCHF10 EYA3 ADGRL2 NOL4L SPRY1 KCNN4 RTN4 IFIT1 KLF3 MITF ZFP57 GTF2H1 ZC3H12A GTF2I SNX30 PLXDC2 TEX2 SDHB EFL1 SH3KBP1 ING3 FLVCR2 MOSPD2 ELL LHFPL2 PABPC1 CMKLR2 IER3 LPIN2 ADORA2A EIF4EBP1 TGFA ZSWIM6 CD86 BTG1 ZMIZ2 GOLM1 KCNJ15 NQO2 SYTL5 PON1 PLEKHG6 ATP10A DNAAF9 FKBP5 MNDA DPH3 FAM111B PLCL2 RIN3 RASL10B GCNT3 ENPP1 C1RL GNAT3 WNT2B TMC1 SQSTM1 PELI1 CTNNA1 RNF13 SNX24 GNB5 IRS2 ARRDC3 ADAMTS6 TMEM87B SFMBT1 SMOX DRAM1 OXR1 TREM1 LIF AKAP7 GPR137C CASZ1 C2CD3 AHR EGFL7 ECT2L TBC1D20 FOXJ1 NAAA ANKRD44 SGPP1 RSAD2 EDEM1 SMURF1 SLC40A1 SPATS2L VPS13C MBOAT1 LMAN2L SPRY2 AGRN ITIH4 EXTL3 EDN1 TPRG1 ADGRL1 FXYD6 CRTC3 LRRK2 ASPH ARIH1 TAF5L UBE2L6 SLC25A25 MEDAG LAS1L PLAGL2 FCGR1A WIPI1 JARID2 PIK3R1 IFI44L ETV3L AP1S3 THTPA MUTYH TBC1D1 SBF2 FBXW11 FPGS RNF38 MSN NEDD9 LSP1 ACSL1 SERTAD2 KCTD12 ACOD1 ATG7 UBFD1 CFAP52 CSF3 RALB PSMA4 TIMP2 YPEL2 SEMA4D SLC1A2 SIAH1 PIM3 EPCAM GDF6 GNB1 CDHR4 RAPGEF2 TRIM22 ASXL1 CD180 ARL4C PHF12 TAB2 OLIG3 SAMD9 GAREM2 RAB9A EFNA5 NFKBIZ MAFB PPP2R5E ENTPD7 SPTSSA DHX58 HSBP1L1 HELT PIK3AP1 FAM43A FBXO47 TMEM160 GPR65 KIAA1614 TMEM92 INSIG1 UST USP15 DOCK2 NCOA4 OTULINL INPP4A MYOF MX1 PRDM1 ZFC3H1 ST6GAL1 SCRT2 COLEC12 NR3C1 NSUN7 CDC25B MAP3K1 ITIH5 FCN1 SRGAP1 ECI2 ARID4B KNSTRN RBM19 LONP2 ZBTB38 LPP SNAI1 LDHD STX11 GPR82 DLEC1 SMAD7 LINGO1 STRIP2 BARX2 ADCY5 PRCP CSRP1 CD163 RGCC MARCKSL1 PAK2 SNN NRP1 ZCCHC14 MAP3K8 CFD ANKRD46 WFS1 ZNF697 CTSC OSTN XPR1 MPP4 INHBA OSBPL11 RREB1 RAC1 MTMR2 ISG20 MYO5C ABR CXCL8 TRIM25 FBXO39 IRS1 PFKFB3 LIPA NTN4 RPS6KA1 KLHL29 POC1B DMXL2 SPMIP8 FGD2 TET2 MCCC2 SYT6 NIBAN1 IREB2 RFTN2 CTIF ERG28 SF3B2 SLC25A17 PGCKA1 MOV10 CCL3L1 CSNK1G1 AGR2 UBE2H CEP20 PSMA6 ZNF287 TENT4B HSH2D NINJ1 ARHGEF11 C2CD2 FRMD4B CAPG ANTXR2 RAD51B IRF2 GLIS3 DUSP5 STRBP CXCL2 RASGRP1 EIF1 SLC11A2 FYN MYO9B CDC42SE2 YME1L1 DAAM1 RAP1GAP2 THRB ZC3HAV1 SLC6A13 PLXNA2 ABCC1 TOR1B TTC7A ADM SLC39A10 P2RX1 ARHGAP25 TMEM158 ADTRP C21orf91 SOCS1 ZNF572 TMEM8B ETV3 ATL2 PACSIN2 PMAIP1 IRF2BP2 PCF11 PRKD3 ATP1B4 RAMP2 NFKB1 MBD2 ZBP1 DNAH5

Column: Data_Sheet_8.xlsx-27AC_POL6H_vs_C6H-Unnamed_10
Caption: and stimulated AM, 1,097 between treatments type and 2,249 between timepoints (Table 3 and **Supplementary File S8**)  Click here for additional data file
Genes (680): SNAI1 STX11 GNAT3 MACO1 GPBP1 MAP3K7 ZBED1 PBRM1 COX6C CLIC4 RXRA LIX1 CIP2A BTG2 PNKP SETX OSTM1 PHACTR2 IL6R NINJ1 ZC3H12D MAMDC2 PAN2 FKBP6 WNT6 PPAT CCR2 PDE4B TRIM22 KNSTRN SOX11 ATP1B4 ALCAM CCL4 TMOD3 PPA1 CDK6 RUNX1 ETV3 IFI44L PISD MX1 TNFAIP6 IDH2 AGPAT5 TMEM131 MAP7 LPIN2 LMAN2L HIPK2 SOX4 ZNF618 ADCY5 CSNK1G2 SIAH1 TIPARP TEX2 HSPA12A PTPRE RCBTB2 TENT4B WSB1 SPSB1 PCBP1 SLC6A13 CHKA TGIF2-RAB5IF MSN AMN1 MAP3K8 TMEM158 FAIM SLC25A33 BMP2K SNX10 SPATS2L RAD51B ASRGL1 ETV6 CAPZB RB1CC1 ITGA5 FKBP5 RAMP2 OSBPL11 PIK3R1 ECI2 SLC8B1 MSMB YPEL2 HERC5 RFTN2 SLX4IP SPRY2 PIAS1 ZNF683 OPTN TLE3 FXYD6 RSAD2 RBM19 PAG1 NR3C1 FBXL20 CCDC91 CHADL TEC GMPR SRSF5 EVL C1orf141 TAF5L GPR137C DAPK1 HPS1 OAS2 PRKAR2A PTPN12 RCSD1 OSBPL2 NTAN1 NR3C2 SRGAP1 DNAJB7 USP15 RIGI RGCC PNPT1 POMT2 TRIM24 ZFP36L2 MBOAT1 RNF19B PTPN1 LRRK2 CCL5 IRF7 MYCBP2 HEATR9 KATNIP SPPL3 ZNF287 TANK RRP1 IL15 SCAMP1 GNB5 EFNA5 SEMA4D CD38 PSMF1 SULF1 CUL4A IPO13 PPARD CFAP52 FCGR1A PLXDC2 ADAR RTKN2 IDO2 MCF2L ECM1 AFG2B PRKRIP1 STAG2 STAT3 UBE2G1 ING2 ATP2A2 ELL2 SEMA4A APPBP2 EIF6 KDM2A RHPN2 TNIP3 SDHB LITAF ARHGAP17 IRF5 WASF2 SERTAD2 CDHR4 NCK2 CMKLR2 SLC4A9 PML ITPR2 DDX60 FASLG TAX1BP1 DOCK2 IL10RB TRIM2 ARID4B WDR44 TBC1D30 NUCLEOLIN ZBP1 CEBPB VPS13B TOR1B CCT8L2 PSTPIP2 SRP14 ADAMTS6 ARHGAP25 ELAC2 ERH CPNE4 FOXJ3 PGRMC2 GNAQ IFITM3 PARP11 CREBBP RNF38 SC5D CD163 PON1 BCL2A1 NUP210L CA10 NCOA7 FOXN3 RAB22A HNMT RASL10B CTSC NEURL3 BMPR2 SMOX RUNDC1 SYNE2 CCL11 IGSF11 KLF3 AKT2 TAOK3 ZNF658 MROH9 C11orf87 SLC40A1 NFKB1 C1RL STAB1 CAMSAP2 DUSP4 LHFPL2 HLA-DRA EPS8L3 PPP4R1 MARCKSL1 ATP13A2 USP12 DPH3 LSP1 ITGB2 SEPTIN11 DNAAF11 PCF11 YME1L1 TNIP1 GARRE1 PCSK1 IRF8 FAM8A1 SMG7 NRDC FLVCR2 ABR PBX4 RHEBL1 DYRK2 SEC24A UBAP2 TMEM229B SPRTN CREB3L1 TFRC CAPZA2 SLC2A12 BCAT1 TREM1 TRAF2 PELI1 ZSWIM4 PARP14 MEF2A TNF FBXO47 TECTB SLC8A1 ZNF300 PMAIP1 EIF4EBP1 SLFN14 C2 TBC1D32 TCF12 IRS1 RNF13 ZC3HAV1L IDE TRIM56 SRPK1 TAB2 MYPN CDC25A RAB42 DHRS3 TPRG1 ECT2L STOML1 SLAMF7 CCNL1 VIM SAMD9 ENPP1 GNA14 TMEM243 CAMK2D BLM RELCH SPTAN1 PACSIN2 TSNAX CMIP TICAM1 IL7R NRP2 SACK1F GLIS3 COMMD3 UCP3 CCL3L1 MBTD1 CHD1 RPS6KA1 MOSPD2 DCUN1D3 PPARG BCL7B LRRFIP2 LAMTOR3 PARP12 ANKRD46 ZMIZ1 AGRN HDAC6 AMMECR1 ISG20 FBXO39 CLVS1 DAXX YWHAQ SHLD2 BTG1 LY6E ITM2A INSIG1 FGF21 DOK6 TRIM25 NUPR1 RASGEF1B PIK3AP1 IRF1 HDGFL3 IER5L ADAMTS9 PLAC8 EIF4G3 TRIM14 GSR ZFP1 SBF2 ACKR4 SSPN ZMIZ2 KDM6B UNC93B1 DHX58 TARBP1 AMBRA1 HCLS1 MED13L DPYSL2 DENND1A C2orf69 HAVCR2 PPP2R5E ERLEC1 HLCS CYP8B1 FOXP4 XPO7 PIM3 TMEM59 SPIDR CMPK2 MNDA EP300 LRCH1 RGS18 CHCHD4 ATF6 ASPRV1 G3BP1 ERBIN FNBP1 MARK3 SLC30A1 GYS2 DLEC1 NOL4L UST MARCHF10 THADA GADD45B SBNO2 TES GNB1 ACER2 IREB2 THBS1 ZNF281 ANKRD44 SMAD7 CCBE1 TBL1XR1 MITF LRBA GPAT4 PLAAT3 SNX32 SLC27A1 CFAP74 SPRY1 PRIMPOL ARHGAP24 ACOD1 OLIG3 RAPGEF2 GM2A RNF144B SORD CFAP161 JAK1 RELL1 MRTFA INPP4A ZNF804A MOV10 ASXL1 FOXO3 UBE2L6 C2CD3 IQGAP2 UVRAG LIN9 PLEKHN1 COX7A1 PKD2 ZNF655 RICTOR RTCB LONRF1 NFKBIE PRCP SMAD3 TNFSF10 KARS1 CXCL10 C11orf68 NAAA SMCHD1 RAB12 WASHC1 CNBP SPTLC2 ETV3L TMEM209 RABGGTA ADGRL1 CLSTN3 SLC25A40 FOS ETV7 TMEM196 GNG7 MYO5C C5orf24 CHST4 MYO9B CIMIP6 RBPJ CFD WDFY1 HES4 LIMK2 DPH6 FOXJ2 ERI3 RAP1GAP2 TSPAN13 MDFIC QTMAN ARID5A CDK14 RAB31 LIPA MORC3 FGGY HGF ATAD1 CNP ENTPD7 LRRK1 LRRN3 IFIT1 MBD2 CXCL2 SUCNR1 RMI2 CD74 CFAP418 KLHL8 POC1B RFX5 RAB7A ANKRD10 RAC1 SNX30 ATP10A RETREG1 ZNF697 TRANK1 HDAC1 DHX34 JARID2 FYB1 ATAD2B MRPL19 CCRL2 CEMIP PLAGL2 BSPRY SLC2A5 NCOA2 RILPL2 NEK6 KCNAB1 SFMBT1 CSF3R ITGA4 GPR82 PRPF40B LTA HSH2D SCN8A ELL MBNL1 KIAA0232 SOCS1 SNN HUWE1 WDR18 XPR1 CUBN CSRNP1 AKAP7 ZNF598 PEAK1 MIER1 SHLD1 CCNB2 MX2 PRR5L PLCL1 GTF2H1 AHCTF1 ZNFX1 EMX2 HBP1 ETNK1 TNFAIP3 MECP2 RTN4 THRB DENND4B EPSTI1 RASSF3 SLC7A9 BPTF SLC41A2 SLC44A1 PABPC1 AREG QKI FOXS1 IL1R2 IFI6 RCAN1 ZSWIM6 ZNF572 ZFAND3 SLC25A28 PRKD1 GAREM2 RNLS NEK2 PLXNC1 MAP3K1 HRH1 ARHGAP5 CHRM3 CBLB ZNF41 SCARB2 VAMP7 SLC37A3 PLEKHO1 FLT1 TVP23A MAP2K2 CHMP7 KCNJ1 PARM1 A4GALT AP1S3 USP18 EDN1 IL27 SRP19 ERG28 S100G ACAP2 TSFM DMXL2 KCTD13 SIPA1L1 SESN2 PMFBP1 HERC6 MCOLN2 MAPKAPK2 WDR7 EXT1 PRKD3 SLC39A10 IP6K1 REPS1 IRAK2 ACO1 ASAP3 CYRIB WFS1 PRPF39 DHX9 NUMA1 POGLUT3 RAPGEF5 LGALS8 ITSN1 PRPF8 IRF2BP2 NHLRC3 IFI44 FBXO46 PAK2 PAM SHISA5 SULT1C4 DAAM1 NFKBIZ CXCL8 OXR1 KLHDC8A

Column: Data_Sheet_8.xlsx-27AC_POL6H_vs_LPS6H-Unnamed_10
Caption: and stimulated AM, 1,097 between treatments type and 2,249 between timepoints (Table 3 and **Supplementary File S8**)  Click here for additional data file
Genes (74): SEC24A DRAM1 RAPGEF2 LRRFIP2 ADAMTS9 RAD51B OAS2 CD86 ADGRG3 RABGGTA TNFSF13B GMPR FCGR1A FBXW11 SRGAP1 TEC SACK1F SIPA1L1 CAPZA2 TICAM1 ISG15 PSMA6 SCEL EPHB4 ATP6V0A4 PLXDC2 EPCAM SYT6 RASGRP1 PTK7 CHRM3 YPEL2 HAVCR2 PLAGL2 RTCB SHLD2 COL4A2 NEURL3 DPH3 HLCS CFAP418 OLIG3 GSDMC EFNA5 FEM1A EFL1 CXCL8 TMEM212 RNASE10 SLC2A5 IER5 ADORA2A GDF6 SEMA4A TTLL4 CHKA TPRG1 TMEM14A LAMTOR3 RGL1 DOCK10 IFIT1 CCL11 SYNE2 RNGTT PIM3 ZFYVE26 MEGF9 FPGS PKM ARRDC3 ZCCHC14 CD180 FOXN3

Column: Data_Sheet_8.xlsx-27AC_LPS6H_vs_LPS2H-Unnamed_10
Caption: and stimulated AM, 1,097 between treatments type and 2,249 between timepoints (Table 3 and **Supplementary File S8**)  Click here for additional data file
Genes (222): AKAP5 CPSF6 LGMN TNFAIP8 DPH3 C21orf91 MSGN1 PTK7 POGLUT3 ANKRD33B C5AR1 HTR1E FNDC1 TDRD7 RSAD2 MEI4 CEACAM19 NEDD9 GTSF1 CD244 PRKAA1 RNLS ARID1A ATP2A2 ZDHHC5 PAK1 DOK1 RNF169 MYOF ZFP36L2 RAP1GAP2 ZBTB38 PIK3R1 MYBPC2 TET2 PELI1 LTA NRIP1 OXR1 SSR3 TTC8 TMOD3 FBXL20 SDC3 SLC66A2 HGF EFNA5 CHKA LIMK1 GPR173 PPARD SLC22A23 MARCKS ELF1 FOXS1 ADCY9 WDR26 PTPN23 ZNF644 ZC3HAV1L OAS2 LRRK1 SEC24A TRAM2 ZNF658 SACK1H ASIP TBX21 P4HA2 TXNIP CTBP2 MRTFB ZFP36L1 STAC2 CAPZA2 ARL11 SLCO1A2 PIK3R6 FAM177A1 USP24 TRRAP CD80 ENTPD1 PRRC2B CALM1 PLEKHM1 CH25H DHRS9 P2RY14 FRMD4B KIAA0232 HMMR MTA1 ELMO1 MTURN RGS4 IZUMO1R MX1 PHF23 NBDY CDK2AP1 CDK14 ARSB TXNRD1 HTR2B STAG2 CREB3L1 NONO ACER2 MAFB SLC71A2 HERC5 CKAP2L IRF1 GLUL IFI30 WASHC1 ADRB2 TAOK1 IGF2BP3 SMAD4 PKM GLIS3 OLIG3 NECTIN2 BCL6 PRKRIP1 JARID2 NCOR2 GPS1 THRB AGPAT5 DAAM1 CFAP74 RALA PLXDC2 ACKR4 PLCL2 BBS2 ADGRE1 TIPARP GMEB1 LMO4 CNR2 WARS1 COL4A2 DEDD RAPGEF2 RCBTB2 DUSP4 STAT1 NOL4L MROH9 SACK1F PLA1A PSTPIP2 DOCK1 RAPGEF1 OSR1 PPARG C5orf24 ZSWIM6 LYRM7 ITIH6 DRAM1 HAPSTR1 HK2 KLHL2 KCMF1 FLI1 ULK2 DENND4C EGFR NHSL1 TTLL4 CIITA MRPL24 AKAP7 EMC8 CEP68 SNAP23 PNPLA6 LGALSL GNB1 CYRIB ARSA RASSF3 TNF CCDC88A PRDM1 ETV3 BLVRA SHH NCK1 LPIN2 FGGY SMAD7 COQ2 METTL8 PEAK1 RB1 URGCP HOOK1 RHEBL1 HNRNPH3 KIF26A AMMECR1 AGFG1 FAM114A1 MOB3B ACSL1 SLA MBOAT1 CARMIL1 LIN9 SLC6A15 CORO1A ZFTRAF1 EZR GPR171 RPS6KA1 KLF9
